Paper: PMC12116080
Gene lists read by software from the paper's tables and supplementary files (Rummagene). Names were converted to human gene symbols, whatever the organism studied; row order is not kept.

Column: toxics-13-00341.nxml-Table_1-Gene
Genes (8): ATP8A1 DDX46 JCHAIN TIMD4 MARCO RASD1 KCNQ2 GAPDH
